Paper: PMC8809481
Gene lists read by software from the paper's tables and supplementary files (Rummagene). Names were converted to human gene symbols, whatever the organism studied; row order is not kept.

Column: Table4.xlsx-GSE73661vedolizumab-Responder
Caption: Click here for additional data file
Genes (7): LRPPRC, IGF2BP3, ZCCHC4, IGF2BP2, ALKBH5, YTHDF3, METTL14

Column: Table4.xlsx-GSE92415Golimumab-Unresponder
Caption: Click here for additional data file
Genes (6): IGF2BP1, IGF2BP2, LRPPRC, WTAP, IGF2BP3, HNRNPC

Column: Table3.xlsx-GSE75214UC-Gene_symbol; Table3.xlsx-GSE75214CD-Gene_symbol; Table3.xlsx-GSE75214inflame-Gene_symbol; Table3.xlsx-GSE75214uninflame-Gene_symbol
Caption: Click here for additional data file
Genes (30): FTO, EIF3A, EIF3G, RBM15, YTHDC2, RBM15B, EIF3I, ZCCHC4, WTAP, ALKBH1, IGF2BP1, VIRMA, METTL14, YTHDF3, ELAVL1, YTHDC1, YTHDF1, FMR1, IGF2BP3, EIF3H, YTHDF2, EIF3B, ZC3H13, CBLL1, HNRNPA2B1, ALKBH5, IGF2BP2, LRPPRC, EIF3D, PRRC2A

Column: Table3.xlsx-GSE9686pediatric_IBD-Gene
Caption: Click here for additional data file
Genes (29): ALKBH1, ELAVL1, EIF3H, EIF3A, EIF3I, HNRNPA2B1, YTHDC2, WTAP, YTHDC1, EIF3D, ZC3H13, YTHDF2, EIF3C, PRRC2A, RBM15B, METTL14, EIF3G, IGF2BP1, RBM15, HNRNPC, EIF3B, IGF2BP3, LRPPRC, METTL3, YTHDF1, FMR1, IGF2BP2, YTHDF3, ALKBH5

Column: Table3.xlsx-GSE119600blood-Unnamed_0
Caption: Click here for additional data file
Genes (9): YTHDC1, YTHDF1, METTL3, HNRNPA2B1, YTHDF3, YTHDC2, WTAP, VIRMA, EIF3A

Column: Table3.xlsx-GSE33943PBL-Gene_symbol
Caption: Click here for additional data file
Genes (33): HNRNPC, YTHDC2, EIF3I, EIF3A, ELAVL1, YTHDF1, IGF2BP1, ZC3H13, RBM15B, ZCCHC4, EIF3D, YTHDF3, VIRMA, CBLL1, PRRC2A, ALKBH1, WTAP, YTHDC1, FTO, FMR1, EIF3B, EIF3C, RBM15, EIF3H, ALKBH5, METTL3, METTL14, LRPPRC, YTHDF2, EIF3G, IGF2BP3, IGF2BP2, HNRNPA2B1

Column: Table3.xlsx-GSE3365PBMCs-Unnamed_0
Caption: Click here for additional data file
Genes (17): EIF3B, YTHDC1, YTHDC2, LRPPRC, SRSF2, EIF3A, WTAP, METTL16, RBM15, EIF3H, METTL3, YTHDF1, HNRNPC, IGF2BP2, RBM15B, ZC3H13, IGF2BP3

Column: Table2.xlsx-m6ACluster_Heatmap-id
Caption: Click here for additional data file
Genes (8): RBM15B, HNRNPC, WTAP, ALKBH1, IGF2BP2, RBM15, IGF2BP3, EIF3C

Column: Table2.xlsx-Cluster_PCA-id
Caption: Click here for additional data file
Genes (378): CSF2RB, CHRNA6, S1PR3, TMEM63C, CEACAM4, AIM2, GRAP, TWIST2, FCGR3B, PVALB, MMP9, C3, MAK, NOTUM, C5AR1, NIBAN3, JAK3, HTR3A, TREML2, FCGR1A, DCC, CMTM2, ZBED2, COL5A3, IL24, IGFBP5, SERPINB7, TNFRSF10C, ACMSD, CAMK1G, SHISAL2A, CHN1, BGN, CD79B, DOK3, CLU, CEMIP, FOXP3, CLDN16, IL1RN, LAX1, UGT2B10, CRTAC1, CXCL8, ACAN, S100A8, NPHS1, BCAT1, ROPN1L, PI15, S100A3, CHI3L2, FJX1, CSAG1, KYNU, FCRL5, BATF, GTSF1L, SP140, PLAU, CCL22, CCL3, LRRN2, AQP9, OLR1, OTOP2, NR4A3, STC2, KEL, NNMT, EBF3, S100A9, IL21, FCMR, COL10A1, HAS1, PNOC, MEFV, POU2F2, PCDH17, MMP13, TMEM178B, CYP26B1, PHOSPHO1, LILRA5, CD19, PMCH, KCNJ15, ERFE, TRPM6, GCSAM, OSM, LIPN, CTHRC1, CCL18, IL21R, INHBA, S1PR4, STC1, SIGLEC5, NT5DC4, FIBIN, CNR2, ZBTB32, CLEC4C, ADAM12, STX11, CLEC5A, PRRX1, EPHB1, ADAMTS12, ICOS, FPR1, FCRL2, IL1B, NRCAM, DKK1, FCAR, IGF2BP3, CCL4, LCN15, CCR8, CSF3R, LTA, AFF2, SPHK1, TNFRSF8, KRT5, PDPN, GREM1, SLC1A2, SBSN, CA7, ADAMTS2, SIGLEC14, HAMP, CRLF2, SNX22, IL11, FAM20A, DPP10, BNC1, ITGAX, SIX4, CHRDL2, CD83, STRA6, TREML1, CLEC4E, C12orf42, SNAI1, WNT2, SHC3, TNFRSF13C, AQP8, SPATC1, GBP5, BLK, HAPLN3, IL12B, SLC26A9, LILRA2, SLC26A2, NPFFR1, BASP1, IL23A, GUCY1A1, LAMP3, DNAH8, FCRL3, IL1A, MMP3, WNT5A, CLEC17A, LILRB3, PROK2, GRAPL, IDO2, POU3F1, MEDAG, NOX4, SPP1, CR1, RIMS4, FGR, COL22A1, CAMP, BCL2A1, FCRLA, GSDMC, CCR4, SELL, LTB, PCDHAC2, LILRB4, COL6A6, CD72, FCRL1, GLT1D1, PLEK, IL2RA, RFX8, BEST4, LAIR2, IL13RA2, TNFRSF9, CHST4, SLC1A3, TLR10, PTHLH, CTLA4, ANK1, WNT16, CXCR5, CXCL6, RHOH, MCEMP1, RASGRP2, SERPINA5, PAX5, TMEM200C, OIT3, BACH2, HPCAL4, CHI3L1, CD70, FCER2, P2RX5, FCN1, S100A12, SELE, CPA6, TENM4, PADI4, HCAR2, ATP1A4, STAP1, TNC, TMEM163, GPR84, COL7A1, MMP8, THBS2, SERPINE1, OLFML2B, P4HA3, TMEM132A, DAZL, CXCL13, LVRN, LIMD2, HSD11B1, DNAAF1, CXCR1, GDF7, EGFL6, TDO2, TCL1A, CNKSR2, RIPOR2, LRRK2, STAR, MCHR1, PDE4B, MS4A1, CSMD2, CSGALNACT1, BHLHE22, CD80, CSF2, IL6, HMGCS2, CPXM1, VPREB3, CD79A, MASP1, PTGS2, CXCR4, CLDN8, PACSIN1, LEF1, CRABP2, TLR2, EBF2, ORM1, SLC11A1, KLK10, ANXA10, DPPA4, PLA2G2D, KIF26B, KRT23, LGI2, GAS1, BANK1, PSMA8, CETP, APOH, FPR2, KCNE1, CSF3, AOX1, CLEC4D, TREM1, LCNL1, FUT7, RGS16, ALPK2, PANX2, PRG4, AICDA, GNG8, XIRP1, TAGAP, CLEC6A, MMP1, PARP15, GP1BA, SELP, G0S2, CD37, ITIH1, PADI2, ALPL, ADAMTS4, FCRLB, LILRA6, MYBPH, HLA-DOB, COL1A1, CCL3L1, GFPT2, HCAR3, RBM24, GABRA5, C4orf50, BFSP2, CXCR2, TTC24, FMN2, CYP7B1, GJA4, COL8A1, WDFY4, MEGF11, KMO, PTGDS, LTF, CCN4, TWIST1, LILRA3, SLC2A3, MNDA, PDCD1, IL4I1, VNN2, ANKLE1, SFRP2, HS3ST6, NLRP12, KCNJ10, CD300E, CCR7, SLC5A5, LRRC55, COL12A1, NFE2, TNFAIP6, CD22, FFAR2, CIBAR2, FAP, UCN2, HSF5, GPR176, CCL17, ACOD1, SIRPB1

Column: Table2.xlsx-IBD_cytokines_m6A_midifications-Gene
Caption: Click here for additional data file
Genes (18): IL22RA2, TNF, IL6, IL10RB, NOD2, TIPE1, IL6R, IL1B, TNFSF8, IL10RA, IL23A, GATA3, TNFAIP2, TNFAIP1, IL23R, IL17D, TIPE2, ATG16L1

Column: Table1.xlsx-IBD_m6A_SNPs-Gene
Caption: Click here for additional data file
Genes (12): SNAPC4, IL10RA, BMP2, IL7R, MYO9B, NOD2, MTX1, ZNF614, GPR18, NOD1, C6orf47, NOX1

Column: Table1.xlsx-Discovery_IBD_cohorts_diff_m6As-Name
Caption: Click here for additional data file
Genes (32): YTHDF1, PRRC2A, EIF3H, EIF3A, VIRMA, ELAVL1, METTL14, ALKBH5, HNRNPA2B1, METTL3, ALKBH1, ZCCHC4, EIF3B, YTHDF2, YTHDF3, RBM15B, RBM15, IGF2BP2, LRPPRC, WTAP, ZC3H13, CBLL1, IGF2BP3, HNRNPC, YTHDC2, EIF3G, EIF3I, FTO, IGF2BP1, FMR1, YTHDC1, EIF3D
